Source: Rummagene, which extracts columns of genes from supplementary tables. Genes are given as human symbols even where the study used another organism, and not in the table's order.

Genes (5): GGT1, DOCK11, GCG, GCA, ITGA2B
Column: 40246_2016_78_MOESM2_ESM.xlsx-phased-MicroHap16

Genes (27): TENT4A, SUDS3, DRD3, TMEM235, TYRP1, LRRC2, CCR2, TAS2R1, GNGT2, NPEPPS, EDAR, FAT1, COMT, PAH, ARHGAP27, COG2, LYPD6B, CEP104, ADH7, SDHAF3, PLIN3, TTC12, NCAM1, CDH4, RXRA, ATXN1, GATA4
Column: 40246_2016_78_MOESM1_ESM.xlsx-Sheet1-Table_S1

Paper: PMC4912715
